Paper: PMC7664833
Gene lists read by software from the paper's tables and supplementary files (Rummagene). Names were converted to human gene symbols, whatever the organism studied; row order is not kept.

Column: Table_2.xlsx-Table_S2-gene_symbol
Caption: <= 0.05 between the relapse-enriched and the diagnosis-enriched clusters (90 up-regulated and 85 down-regulated; **Table S2**)  Click here for additional data file
Genes (162): ATP5MG PNN BTG1 SERF2 BBLN RPL13 UBB WNT3 B2M ISG20 YWHAZ LIMD2 FOSB BTG2 RGCC PXDNL HSP90AA1 HLA-DQB1 RPS12 LTB H2AC20 ENO1 CD72 LAPTM5 RPL26 PSME1 SRSF7 ACTG1 CXXC5 HLA-DQA1 NUDT1 SRGN SCIMP CPNE5 LDHA H4C3 RPL23A TTN KNL1 RPS29 PDE4B ZNF292 CLMB UCP2 SYNE2 TPI1 DYNLL1 BCL11A BNIP3L ARPC1B HLA-A NR4A1 EGR1 ANXA2 RPLP2 GAPDH STAT1 IDI1 S100A6 ABCA6 RPL37 DNAJA1 CFL1 STIM2 PEBP1 RPL18A MS4A1 FOS RPL35 HSP90B1 KLF4 JUND RPS15A H3-3B ARHGAP9 PARP14 CFLAR ATP5F1E CLNK MPHOSPH8 FILIP1L TXNIP CD52 RPL32 TAGLN2 RPSA JUN SLC2A3 TSPO ISCU RPL27 IER2 ARPC3 TLE4 PPIB HERPUD1 BIRC3 VPREB3 CAST RPL21 PKM ACTB ETS1 ADTRP TMSB10 IRF1 RPLP1 KLF2 COX6C DNAJC10 REL HSPA8 ID3 HLA-DRB1 PRKCB S100A4 RASGRP3 COL9A3 HLA-C COX4I1 ZNF331 ID1 DDX5 CCDC88A RPL27A SERTAD1 DUSP1 PGK1 RPL15 TCF4 HLA-B SMARCB1 PTMA HSP90AB1 NR4A2 PMAIP1 RPS14 PRDX2 IFT57 WSB1 ZFP36L2 TLE1 ATF5 RPS18 CD69 RNASET2 CTSH MARCKSL1 DBI YBX3 RPS15 JUNB ARID5B DUSP2 RPL14 TPM3 RBM3 TSC22D3 ARGLU1 RHOH P4HA1 DNAJB1

Column: Table_5.xlsx-Table_S5-gene_symbol
Caption: 2D . We then determined the DEGs between REL1 and REL2 (n = 55; **Table S5**)  Click here for additional data file
Genes (50): CCDC88A RPS19 HLA-DPA1 LGALS1 CLEC2D CORO1A ACTG1 SRGN RHOC RPL27A RPS28 CD27 CXCR4 FCRL5 JUNB BIRC3 HLA-DQB1 S100A4 PTMS IL4R HLA-DRB1 TTN PRDM2 PRKCB BTG1 HLA-DQA1 COTL1 YBX3 SYNE2 RPS18 JUN FUS VAMP8 CD52 RAC2 HLA-DPB1 FOS FOSB PNRC1 GRN GAPDH UQCRH HLA-DRA JUND MS4A6A BTG2 MTDH PCDH9 CD69 S100A6
